Paper: PMC3261104
Gene lists read by software from the paper's tables and supplementary files (Rummagene). Names were converted to human gene symbols, whatever the organism studied; row order is not kept.

Column: 1471-2156-12-98-S1.DOCX-1-Genes_HUGO
Caption: each disease. Seeded mode is assisted by phenotype-associated genes from OMIM [35] (Additional file **1**)  Additional file 1Gentrepid validation gene sets and additional benchmarking results.Table S1 OMIM phenotype associated genes used as seeds for the seeded mode and as the known disease gene validation set.Table S2 Genes included in the known validation set. Table S3 Genes included in the WTCCC validation set. Table S4 Specificity, Sensitivity and Enrichment ratios for validation sets across all phenotypes. Table S5 LD versus naïve clustering. Table S6 Comparison of the number of significant Gentrepid predictions between LD and adjacent gene selection sets. Table S7 Total numbers of significant predictions across Gentrepid, GRAIL and WebGestalt. Table S8 Specificity, Sensitivity and Enrichment ratios for WTCCC validation set for Gentrepid, GRAIL and WebGestalt  Click here for file
Genes (28): CCR5, IL23R, CDKAL1, PTGIS, NFKBIL1, CIITA, NOD2, ITPR3, WFS1, EPHX1, TCF7L2, IL10, DLG5, LPA, CD36, CX3CR1, PTPN22, CTLA4, HNF1B, LRP6, NOS3, IL2RA, AKT2, HLA-DRB1, OAS1, AGT, AGTR1, IRS1

Column: 1471-2156-12-98-S1.DOCX-2-Gene_Entrez_IDs
Genes (40): IRGM, IL2RA, IL2RB, CLEC16A, CDKN2B, FTO, KAZALD1, MTHFD1L, CDKAL1, IL23R, NOD2, ZNF365, SH2B3, MST1, CHRM3, NDUFAB1, GABRB1, ADAMTS7, TCF7L2, CTLA4, PTPN2, SYN3, HHEX, BSN, CD69, DCTN5, ATG16L1, DEXI, NKX2-3, TNFAIP3, PTPN22, HLA-DRB1, PRKCQ, PTPN11, GZMB, STAT3, ERBB3, TRAFD1, MTAP, CDKN2A
